Source: Rummagene, which extracts columns of genes from supplementary tables. Genes are given as human symbols even where the study used another organism, and not in the table's order.

Genes (9): CCL2, CD44, CD68, GAPDH, HAS2, ICAM1, IL10, PTPRC, TGM2
Column: v1.xml-Table_1-Gene

Paper: PMC5467640
